Paper: PMC8833549
Source: Rummagene, which extracts columns of genes from supplementary tables. Genes are given as human symbols even where the study used another organism, and not in the table's order.

Column: cancers-14-00673.nxml--Gene_Name
Caption: RNA was retrotranscribed and analyzed with a PrimePCR custom panel (Bio-Rad, Hercules, CA, USA) (**Table 3**)  List of cancer stem cell- and metastasis-related genesSERPINE1SFRP1SFRP4SMAD2SMAD4SNAI1SNAI2SNAI3SOX17SRCSTAT3TGFB1TGFB2TGFB3TIMP1TIMP2TIMP3TIMP4TP53TSHRTWIST1VIMWNT3AWNT5AWNT5BWNT7AWNT7BWNT11ZEB1
Genes (30): CTNNB1, BMP7, AXIN2, EGFR, FZD7, FGFBP1, ERBB4, ESR1, ERBB3, EPHB2, CCND1, HGF, CXCL12, CDKN2A, CDH2, BMP1, GAPDH, ERBB2, CD44, DKK1, FGFR4, FN1, COL1A1, AXIN1, BMP2, GSK3B, CDH1, CXCR4, HPRT1, DKK3

Column: cancers-14-00673.nxml--Gene_Name_1
Genes (30): MMP13, MMP11, MMP7, MMP9, LRP5, RHOA, ITGAV, RAC1, MET, JAG1, OCLN, MMP10, ILKAP, ITGA5, MMP2, KRT14, PDGFRB, RGS2, MYC, MDM2, KREMEN1, RB1, KISS1R, NOTCH1, NODAL, PTEN, KISS1, MMP3, ITGB1, LRP6

Column: cancers-14-00673.nxml--Gene_Name_2
Genes (29): TP53, SNAI1, SMAD2, TIMP2, STAT3, TIMP1, WNT11, WNT7A, SERPINE1, SFRP4, TIMP4, TSHR, WNT7B, SRC, TIMP3, VIM, SNAI2, TGFB1, WNT5B, SFRP1, ZEB1, TGFB3, TGFB2, SNAI3, WNT3A, WNT5A, SOX17, TWIST1, SMAD4
